Paper: PMC11264984
Source: Rummagene, which extracts columns of genes from supplementary tables. Genes are given as human symbols even where the study used another organism, and not in the table's order.

Column: 12935_2024_3449_MOESM6_ESM.xlsx-Hoja1-Unnamed_0
Genes (14): HSPG2 COL4A1 COL6A1 TNC LOX COL7A1 COL5A1 NID1 COL3A1 FN1 LAMA3 LAMA5 COL1A1 LAMA1

Column: 12935_2024_3449_MOESM7_ESM.xlsx-Hoja1-Unnamed_0
Genes (16): LAMA1 LAMA5 LAMA3 FN1 COL4A1 CCN2 TNC COL7A1 COL5A1 ACTA2 COL3A1 NID1 NANOG COL6A1 COL1A1 PDGFRA
